Source: Rummagene, which extracts columns of genes from supplementary tables. Genes are given as human symbols even where the study used another organism, and not in the table's order.

Genes (20): ALOX15 AZIN1 BRAF CPE DICER1 DLG2 DOCK9 DOP1B FLT3 HERC1 KMT2D KRAS MAP2K1 MYO9B NOTCH1 NRAS RAD21 SF3B1 TTN ZBTB7A
Column: 42003_2024_5955_MOESM6_ESM.xlsx-Supplementary_Data_3-Supplementary_Data_3_Barcoding_PCR_primer_sequences

Genes (23): ALOX15 AZIN1 BRAF CPE DICER1 DLG2 DOCK9 DOP1B EGFR FLT3 HBB HERC1 KMT2D KRAS MAP2K1 MYO9B NOTCH1 NRAS RAD21 SF3B1 TP53 TTN ZBTB7A
Column: 42003_2024_5955_MOESM6_ESM.xlsx-Supplementary_Data_3-Unnamed_1

Paper: PMC10907754
